Paper: PMC12349611
Source: Rummagene, which extracts columns of genes from supplementary tables. Genes are given as human symbols even where the study used another organism, and not in the table's order.

Column: polymers-17-02083.nxml-Table_3-Name
Genes (7): SERPINA4 SERPINE2 PI3 SERPINB8 SERPINB5 SERPINB1 SERPINB6
